Paper: PMC3150152
Source: Rummagene, which extracts columns of genes from supplementary tables. Genes are given as human symbols even where the study used another organism, and not in the table's order.

Column: SCI2011-905621.nxml--CD_Markers
Caption: important to note that UCMSCs also expressed the stem cell marker SSEA-4 (Figure 2, **Table 2**)  Range and median of surface marker expression of UCMSC as detected by flow cytometry. Data of all five cords processedCD73CD105CD44CD29CD45CD14CD31vWFHLA-DRHLA-ABCSSEA-4
Genes (6): ITGB1, CD14, PTPRC, NT5E, CD44, PECAM1
